Source: Rummagene, which extracts columns of genes from supplementary tables. Genes are given as human symbols even where the study used another organism, and not in the table's order.

Genes (5): BDNF, CNTF, NGF, NTF3, NTF4
Column: v1.xml-Table_2-Neurotrophin

Paper: PMC2671071
